Gene lists read by software from the paper's tables and supplementary files (Rummagene). Names were converted to human gene symbols, whatever the organism studied; row order is not kept.

Genes (22): ALG8, ALMS1, BICC1, CLCN5, COL4A1, GANAB, HNF1B, IFT140, LRP5, NPHP1, NPHP3, PKD1, PKD2, PKHD1, REN, SEC63, SLC34A1, SLC7A9, TSC2, TTC21B, UMOD, ZNF423
Column: sfaf064.nxml-Table_1-Mutant_gene

Genes (9): ALG8, BICC1, CLCN5, IFT140, LRP5, NPHP1, PKHD1, SEC63, SLC7A9
Column: sfaf064.nxml-Table_2-Gene

Genes (17): ASS1, BBS2, CCND1, CEP83, DYNC2H1, FAM186B, IFT172, IFT80, KATNIP, MKKS, NPHP3, PKD1, RPGRIP1L, TBC1D32, TMEM231, TTC21B, WDR19
Column: sfaf064_supplemental_file.docx-0-AHI1

Genes (17): ATXN10, BBS4, CELSR2, DYNC2I1, GANAB, IFT20, IFT38, IFT56, IFT81, KIAA0586, MKS1, NPHP4, PKD2, RPS6KA2, TCTN1, TMEM237, WDR35
Column: sfaf064_supplemental_file.docx-0-ALG8

Genes (16): B9D1, BBS5, CEP104, COL4A1, DYNC2I2, GLI3, IFT22, IFT88, KIAA0753, MUC1, OFD1, PKHD1, SCLT1, TCTN2, TMEM67, XPNPEP3
Column: sfaf064_supplemental_file.docx-0-ALMS1

Genes (16): B9D2, BBS7, CEP120, CPLANE1, GLIS2, IFT27, IFT54, INCENP, KIF14, NEK1, PDE6D, PMM2, SDCCAG8, TCTN3, TTC8, ZNF423
Column: sfaf064_supplemental_file.docx-0-ANKS3

Genes (16): BBIP1, BBS9, CEP164, CSPP1, DYNLT2B, HNF1B, IFT43, INPP5E, KIF7, NEK4, PIAS1, PRKCSH, SEC61A1, TMEM107, TRIM32, TXNDC15
Column: sfaf064_supplemental_file.docx-0-ANKS6

Genes (16): BBS1, C2CD3, CEP290, DCDC2, DZIP1L, IFT25, IFT52, INTU, LRP5, NEK8, PIBF1, RBM48, SEC61B, TMEM138, TSC1, UMOD
Column: sfaf064_supplemental_file.docx-0-ARL13B

Genes (16): BBS10, CC2D2A, CEP41, CIMAP3, DDX59, FAM111A, IFT122, IFT57, INVS, LZTFL1, NOTCH2, REN, SEC63, TMEM17, TSC2, VHL
Column: sfaf064_supplemental_file.docx-0-ARL3

Genes (15): BBS12, CCDC28B, CEP55, DNAJB11, FAM149B1, IFT140, IFT74, IQCB1, MAPKBP1, NPHP1, PIK3R4, SPAG17, TMEM216, TTBK2, WDPCP
Column: sfaf064_supplemental_file.docx-0-ARL6

Genes (98): ADA, AHI1, ALG8, ANKH, APOE, ARHGDIA, ATN1, ATP7B, B2M, BBS12, BDKRB2, BUB1B, C2CD3, C8B, CAST, CD2AP, CDK20, CEP120, CFH, CFTR, CIMAP3, CLCNKB, CNTN6, COL4A6, COQ4, COX14, CPT1A, CTH, CYP11B2, DCC, DHCR7, DNASE1, DYNC2LI1, ENPP1, EYA1, FAN1, FCGR2A, FGF12, FLG, FOXI1, GALK1, GDF11, GNA11, GREM1, HGF, HPD, IFIH1, IFT52, INF2, ITGAM, KANK4, KIAA0586, KMT2D, LAMC2, LMX1B, LZTFL1, MASP1, MIF, MMACHC, MPV17, MT-ND5, MYH9, NDUFA9, NEDD4L, NIT1, NPNT, NUP160, OGG1, PDGFRL, PEX10, PEX3, PLA2R1, PRCC, PTPN12, REN, ROBO1, RUNX2, SCLT1, SDHA, SERPING1, SLC16A12, SLC26A3, SLC37A4, SLC6A19, SMARCAL1, SRGAP1, SURF1, TBX6, THSD7A, TMEM231, TNS2, TRAP1, TSC1, UPK2, VANGL2, WDPCP, WNT11, ZMPSTE24
Column: sfaf064_supplemental_file.docx-1-ABCB1

Genes (98): ADAMTS13, AKT1, ALKBH4, ANKS3, APOL1, ARL13B, ATP5F1A, ATPAF2, B9D1, BBS2, BDNF, C1QA, C3, C8G, CBS, CD44, CDKN1A, CEP164, CFHR1, CHD1L, CLDN10, COA3, COLEC10, COQ5, COX15, CR2, CTLA4, CYP24A1, DCDC2, DIS3L2, DNASE1L3, DYNLT2B, EP300, FAH, FANK1, FCGR2B, FGF18, FLG2, FOXRED1, GALNT3, GDNF, GNAS, GRHPR, HNF1A, HPRT1, IFT122, IFT57, INPP5E, ITGB1, KAT6B, KIAA0753, KRAS, LARS1, LPIN1, MAFB, MASP2, MMADHC, MRPS22, MT-ND6, MYO1E, NDUFAF2, NEIL1, NLRP3, NR0B1, NUP205, OSGEP, PDSS1, PEX12, PEX5, PIGA, PLCE1, PRDM1, PTPN22, RERE, ROBO2, SAA1, SCN8A, SDHAF1, SGPL1, SLC17A5, SLC26A6, SLC3A1, SLC6A20, SMO, STAR, SYNPO, TCTN1, TLR2, TMEM237, TNXB, TREX1, TSC2, TTC8, UPK3A, VDR, WDR19, WNT4, ZNF12
Column: sfaf064_supplemental_file.docx-1-ABCC4

Genes (98): ADAR, AKT2, ALMS1, ANKS6, APRT, ARL3, ATP5F1D, ATRX, B9D2, BBS4, BICC1, C1QB, C4A, C9, CC2D2A, CD46, CDKN1B, CEP290, CFHR2, CHD7, CLDN14, COA5, COLEC11, COQ6, COX20, CRB2, CTNNB1, CYP27B1, DCHS1, DLC1, DPYD, DZIP1L, EPAS1, FAM111A, FAS, FCN3, FGF20, FLNA, FRAS1, GALT, GFRA1, GNB3, GRIP1, HNF1B, HPSE2, IFT140, IFT74, INTU, ITGB4, KATNIP, KIF14, KYNU, LCAT, LRIG2, MAGED2, MCC, MME, MT-CO1, MTHFR, NARS2, NDUFAF6, NEIL3, NOTCH2, NR3C2, NUP85, PAX2, PDSS2, PEX13, PEX6, PIK3CA, PMM2, PRG4, PTPRJ, RET, ROR2, SALL1, SCNN1A, SDHB, SHOC2, SLC1A1, SLC2A2, SLC41A1, SLC7A7, SOX17, STAT4, TACO1, TCTN2, TLR4, TMEM67, TOP1MT, TRIM32, TSFM, TTR, UPK3B, VHL, WDR35, WNT5A, ZNF365
Column: sfaf064_supplemental_file.docx-1-ABCC8

Genes (98): ADCY10, ALDH1A2, ALPL, ANLN, APTX, ARL6, ATP5F1E, ATXN10, BANK1, BBS5, BMP4, C1QC, C4B, CA2, CCDC170, CD55, CDKN1C, CEP41, CFHR3, CHRM3, CLDN16, COA8, COPA, COQ7, COX5A, CREBBP, CTNS, CYP2R1, DCHS2, DLG1, DPYS, E2F3, ESCO2, FASLG, FCRL1, FGF23, FLNB, FREM1, GANAB, GLA, GPC1, GSN, HNF4A, HSD11B2, HYCC1, IFT172, IFT80, INVS, ITSN1, KCNA1, KIF26B, LAGE3, LGR4, LRP4, MAGI2, MEFV, MKKS, MMP9, MT-CO3, MTR, NAT10, NDUFS3, NEK1, NPHP1, NRIP1, NUP93, PAX6, PDZK1IP1, PEX14, PEX7, PIK3R4, PNP, PRKCD, PTPRO, RNASEH2A, RORC, SALL4, SCNN1B, SDHD, SIX1, SLC22A11, SLC2A9, SLC49A4, SLC7A9, SOX9, STEAP2, TCTN3, TLR5, TMEM70, TP53, TRPC6, TSHZ3, TWNK, UQCC2, VIPAS39, WDR4, WNT9B, ZNF423
Column: sfaf064_supplemental_file.docx-1-ABCG2

Genes (97): AGT, ALDH3A1, AMER1, ANOS1, AQP1, ARNT2, ATP6V0A1, AVIL, BAX, BBS7, BMP7, C1R, C5, CACNA1D, CCDC28B, CD59, CDKN2B, CEP55, CFHR4, CHRNA3, CLDN19, COL4A1, COQ10A, COQ8A, COX6A2, CRIM1, CTU2, DAAM1, DDX59, DLG5, DSTYK, EGF, ETFDH, FAM149B1, FASTKD2, FDX2, FGFR1, FMN1, FREM2, GAPVD1, GLB1, GPC3, HOGA1, HSD17B4, IFT20, IFT81, IQCB1, ITSN2, KCNE5, KIF7, LAMA5, LIFR, LRP5, MAMLD1, MEGF8, MKS1, MMUT, MT-CYB, MTRR, NDUFA10, NDUFS4, NEK4, NHERF1, NPHP3, NSDHL, PBX1, PEPD, PEX16, PHEX, PKD1, POC1A, PRKCSH, PUF60, RNASEH2B, RPGR, SAMHD1, SCNN1G, SEC61A1, SIX2, SLC22A12, SLC34A1, SLC4A1, SPAG17, STING1, TBC1D1, TFAP2A, TMEM107, TNFAIP3, TP53RK, TRPM6, TTBK2, TXNDC15, UQCRB, VPS33A, WDR73, WT1, ZNF543
Column: sfaf064_supplemental_file.docx-1-ACAD9

Genes (97): AGTR1, ALDOB, AMH, AP2S1, AQP2, ASB9, ATP6V0A4, AVP, BBIP1, BBS9, BMPR1A, C1S, C6, CARD8, CCND1, CDC5L, CDKN2C, CEP83, CFHR5, CISD2, CLIP1, COL4A3, COQ10B, COQ8B, COX6B1, CRKL, CUBN, DACH1, DEFA4, DMGDH, DYNC2H1, EHHADH, ETV4, FAM186B, FAT1, FDXR, FGFR2, FMO3, FXYD2, GATA3, GLI1, GPC4, HOXA11, HSPA4L, IFT22, IFT88, IRF5, JAG1, KCNJ1, KIRREL1, LAMB2, LMBRD1, LRPPRC, MAPK11, MEN1, MLH3, MOCOS, MT-ND1, MUC1, NDUFA12, NDUFS7, NEK8, NPHP4, NT5C3A, OCRL, PDCD1, PET100, PEX19, PI4KB, PKD2, PODXL, PRPS1, RAD54B, RNASEH2C, RPGRIP1L, SARS2, SCO1, SEC61B, SIX5, SLC22A6, SLC34A3, SLC4A4, SLIT2, SPRY2, SUCLA2, TBC1D32, TFE3, TMEM138, TNFRSF1A, TP63, TRPS1, TTC19, UMOD, UQCRC2, VPS33B, WFS1, XDH
Column: sfaf064_supplemental_file.docx-1-ACE

Genes (98): AGTR2, ALG1, AMMECR1, APC, AR, ASS1, ATP6V1B1, AVPR2, BBS1, BCOR, BRAF, C2, C7, CASP10, CCNQ, CDC73, CELSR2, CFB, CFI, CLCN5, COL4A4, COQ2, COQ9, COX8A, CSPP1, CUL3, DACT1, DGKE, DMP1, DYNC2I1, ELP1, EVC, FAM20A, FAT3, FGA, FH, FN1, G6PC1, GATM, GLI3, GPHN, HAAO, HOXA13, HSPA6, IFT27, IFT38, ILK, ITGA3, KANK1, KCNJ10, KL, LAMB3, LMNA, LYRM7, MAPK15, MET, MMAA, MOCS1, MT-ND4, MYCT1, NDUFA2, NDUFS8, NEU1, NPHS1, NUP107, ODC1, PDE6D, PET117, PEX2, PIAS1, PKHD1, POLG, PTCH1, RAG2, RNF139, RPS6KA2, SC5D, SCP2, SEC63, SLC12A1, SLC22A8, SLC35A2, SLC5A1, SLIT3, SRC, SUCLG1, TBC1D8B, TGFBR3, TMEM17, TNFRSF6B, TPRKB, TRPV5, TTC21B, UMPS, UQCRQ, VWA2, WNK1, XPNPEP3
Column: sfaf064_supplemental_file.docx-1-ACP5

Genes (97): AGXT, ALG13, ANKFY1, APOA1, ARHGAP24, ATAD3C, ATP6V1C2, AXIN2, BBS10, BCS1L, BSND, C21orf58, C8A, CASR, CD151, CDH6, CEP104, CFD, CFP, CLCNKA, CNNM2, COL4A5, COQ3, COX10, COXFA4, CPLANE1, CTBP1, CYP11B1, DCAF4L2, DGUOK, DNAJB11, DYNC2I2, EMP2, EVC2, FAM20C, FAT4, FGF1, FLCN, FOXC1, GALE, GC, GLIS2, GREB1L, HGD, HOXD11, IFT25, IFT43, IFT54, IFT56, INCENP, ITGA8, KANK2, KLHL3, LAMC1, LMNB2, LYZ, MAPKBP1, MFGE8, MMAB, MOCS2, MT-ND4L, MYH7B, NECTIN4, NIPBL, NPHS2, NUP133, OFD1, PDGFRA, PEX1, PEX26, PIBF1, PLA2G2A, POU6F2, PTPN11, RBM48, RNF216, RRM2B, SCARB2, SDCCAG8, SEMA3E, SLC12A3, SLC26A1, SLC36A2, SLC5A2, SMAD3, SRD5A2, SUOX, TBX18, THBD, TMEM216, TNS1, TRPV6, UPB1, VANGL1, WAS, WNK4, XPO5
Column: sfaf064_supplemental_file.docx-1-ACTN4

Genes (10): ALG8, COL4A1, GANAB, HNF1B, IFT140, PKD1, PKD2, PKHD1, REN, TSC2
Column: sfaf064_supplemental_file.docx-2-Gene

Genes (17): ALMS1, BICC1, CLCN5, HNF1B, LRP5, NPHP1, NPHP3, PKD1, PKD2, PKHD1, SEC63, SLC34A1, SLC7A9, TSC2, TTC21B, UMOD, ZNF423
Column: sfaf064_supplemental_file.docx-3-Gene

Paper: PMC11997664
